Paper: PMC9262760
Gene lists read by software from the paper's tables and supplementary files (Rummagene). Names were converted to human gene symbols, whatever the organism studied; row order is not kept.

Column: 11033_2022_7257_MOESM4_ESM.docx-0-Gene
Caption: Supplementary file 4 (DOCX 23 KB) High-risk splice-disrupt variants in castration-resistant prostate cancer (CRPC) based on PolyPhen, SIFT, and GERP++ scores as well as reported clinical significance
Genes (7): BRCA1 CRP ESR1 INSRR MAEA RB1 TACC2

Column: 11033_2022_7257_MOESM2_ESM.docx-0-Gene
Caption: Supplementary file 2 (DOCX 25 KB) High-risk splice-disrupt variants in prostate cancer, based on PolyPhen, SIFT, GERP++ scores and reported clinical significance in dbSNP
Genes (18): BRCA1 CFTR CPT1A CYP27A1 CYP2D6 DPYD ESR1 FAM13C FKBP5 IGFBP1 INSRR LGMN MAEA MDC1 MLH1 SPINK1 TNFRSF10C WWOX

Column: 11033_2022_7257_MOESM3_ESM.docx-0-Gene
Caption: Supplementary file 3 (DOCX 23 KB) High-risk splice-disrupt variants in familial prostate cancer (FPC) based on PolyPhen, SIFT, and GERP++ scores as well as reported clinical significance
Genes (6): BRCA1 CHEK2 CYP1A1 ELAC2 MLH1 MSR1

Column: 11033_2022_7257_MOESM5_ESM.docx-0-Gene
Caption: Supplementary file 5 (DOCX 23 KB) High-risk splice-disrupt variants in metastatic castration-resistant prostate cancer (MCRPC) based on PolyPhen, SIFT, and GERP++ scores as well as reported clinical significance
Genes (7): BRCA1 CADM1 CRP EGFR NCOR1 NCOR2 PTPRC

Column: 11033_2022_7257_MOESM1_ESM.xlsx-Prostate_cancer-Unnamed_7
Caption: Supplementary file 1 (DOCX 98 KB) List of splice-disrupt variantsin different types of prostate cancer. Prostate cancer (PC), castration-resistant prostate cancer (CRPC), and metastatic castration-resistant prostate cancer (MCRPC)
Genes (539): ABCA8 ABCC10 ABCC6 ABCC9 ABCG2 ABI1 ABL1 ABL2 ACE ACHE ACLY ACP3 ACSL3 ACSL5 ADA ADA2 ADAM28 ADAMTS1 ADORA3 AFDN AFP AGER AHSG AKAP13 AKIP1 AKR1C2 AKR1C3 ALDH18A1 ALDH1A2 ALDH1L1 ALDH3A1 ALDH7A1 ALOX15 ALOX15B ALOX5 ANGPTL4 ANO7 ANXA11 AOX1 APAF1 APOA5 APOBEC3B AQP3 ARID4A ARRB2 ARSB ASXL2 ATG7 ATM ATP12A ATPAF1 BAZ2A BBC3 BCAR1 BCL2L11 BDP1 BID BIN1 BIRC3 BIRC5 BLTP2 BRCA1 BRD7 BRD8 BST1 CACNA1C CACNA1D CACNA1H CADM1 CAGE1 CALCR CAMP CAPG CAPN2 CARD14 CASP10 CASP5 CAT CAVIN1 CCL18 CCL22 CCNA2 CCNE1 CD274 CD38 CD44 CD55 CD74 CDH13 CDK12 CDKN3 CDON CFL1 CFTR CHEK2 CIZ1 CLDN8 CLPTM1 CNN2 CNR1 COBLL1 COMT COPS4 CPA4 CPB2 CPNE1 CPNE3 CPT1A CREB3 CREM CRISP3 CRP CSN1S1 CTH CTSB CTSE CTSK CTSL CTTNBP2 CXCL12 CYP11B2 CYP19A1 CYP1A1 CYP24A1 CYP27A1 CYP2B6 CYP2D6 CYP4B1 DCD DCXR DDC DEPDC1 DHCR24 DHRS7 DIAPH3 DIXDC1 DKK3 DLEC1 DMBT1 DNMT1 DPP4 DPT DPYD DSC3 DSG2 ECT2 EDNRA EGFR EGR3 ELAC2 ELF3 ENPP1 EPHA10 EPHA5 EPHA6 EPHA7 EPHB2 EPHB6 ERCC2 ESR1 ESR2 ESRRG FABP4 FAM13C FANCA FBLN1 FGFR1 FGFR3 FGFR4 FKBP5 FMOD FNDC1 FOLH1 FOXP1 FOXP2 FOXP4 FSCN1 FSHR G3BP2 GC GH2 GLI1 GLI3 GPAA1 GRK5 GSN GSR HAMP HDAC1 HDAC9 HEPACAM HFE HGFAC HINT1 HIP1R HLA-A HMGCS2 HNRNPA2B1 HSD11B1 HSD17B2 HSD17B7 HSF2 HSPB1 HSPG2 HYOU1 ID1 IDH1 IFIH1 IGF1R IGFBP1 IKBKE IL11RA IL16 IL17F IL17RC IL20 INPP4B INSR IQGAP2 ITGA3 ITGA6 ITGA7 ITGB1 ITLN1 JAK2 JAZF1 KANK1 KCNMA1 KCTD10 KDM3A KDM4C KDM5B KDR KIF11 KIF2C KIF5A KLK1 KLK10 KLK12 KLK14 KLK3 KLK4 KLK6 KLK7 KLKB1 KMT2D KPNA7 KRT5 LAMA3 LAMA5 LAPTM4B LCN2 LFNG LGALS3 LGALS3BP LGALS8 LGMN LMNA LPAR1 LPIN1 LRP1 LRRFIP2 LRRK2 LSAMP LTF LZTS1 MAD1L1 MAEA MAGI2 MCM2 MCM8 MCPH1 MDC1 MERTK MGAT4C MICB MKI67 MKNK2 MLH1 MMP13 MPO MRPL58 MSH3 MSH6 MSR1 MST1R MT1G MT1X MTHFD1 MTR MUC1 MUC16 MUC4 MUS81 MUTYH MX1 MYCBP2 MYH10 MYLK MYO18A NAAA NAALAD2 NBN NCAM1 NCOA1 NCOR1 NCOR2 NDC80 NDRG1 NDRG3 NFKB1 NHERF1 NKX3-1 NLK NLRP1 NLRP12 NOB1 NOS2 NOTCH4 NOX5 NPRL2 NQO1 NR1I2 NR2C2 NRCAM NRG1 NT5E NTRK1 NUCB2 NUCLEOLIN OAS1 OAT ODC1 OGG1 OPRM1 OR51E2 ORAI3 OSCP1 OTUB1 P2RX7 P4HA1 PAM PAX2 PBX1 PCDH10 PCDH8 PCSK6 PCSK9 PDCD5 PDE11A PDGFB PDGFRB PDGFRL PELP1 PER3 PGC PI16 PIK3CD PINX1 PKD1 PKN3 PLA2G7 PLCG1 PLK1 PLXNB1 PODXL POLB PON3 POU2F1 PPFIBP2 PPID PPP1R12A PRAM1 PRDM2 PRDX6 PREX1 PRKCA PRKCI PRKDC PRL PRSS3 PRSS8 PRTN3 PRUNE2 PSME3 PTCH1 PTGR1 PTGS1 PTK2 PTK7 PTPN13 PTPRK PYCR1 RAC1 RALGDS RAPGEF3 RARRES1 RASGRP3 RASSF1 RB1 RCBTB2 RET RFK RFX6 RGS12 RNASEH2B RNASEL RNF20 ROBO2 RPS6KB2 RPSA RRM2 RUMY2 RUNX3 RXFP1 S100A11 S100A2 S100A4 SART1 SCIN SCN5A SEL1L SELP SEMA3A SEMA3C SEMA4D SEMA4F SEPTIN9 SERPINA3 SERPINB1 SERPINB3 SERPINE1 SERPING1 SHC1 SHQ1 SIGIRR SIRT2 SLC15A1 SLC16A7 SLC2A11 SLC5A8 SLC7A7 SLCO1A2 SLCO1B1 SLCO1B3 SLCO4A1 SLIT2 SMYD3 SNED1 SOS1 SPHK2 SPINK1 SPINT1 SPOCK1 SPON2 SPP1 SQSTM1 SRARP SRD5A1 ST3GAL2 ST3GAL6 STAB2 STAP2 STARD3 STEAP3 SULT1A1 SUMO3 TACC1 TACC2 TAMALIN TBC1D4 TBX2 TCF3 TCF7L2 TCHP TECTA TERF1 TET2 TGFBR2 TGM4 THADA THBD THBS1 THBS2 THBS4 TJP1 TLE3 TMBIM6 TMPRSS15 TMPRSS4 TMPRSS6 TNC TNFRSF10D TNK2 TP53 TPM1 TPM2 TRAF4 TRIM24 TRIO TRPA1 TRPC1 TRPM2 TRPM4 TRPM8 TSC22D1 TTLL12 TTLL5 TTR TUSC3 TXNRD1 TYRO3 UAP1 UBE3C UBN1 USF2 VCP VDR VEGFB VIPR1 VIPR2 VKORC1 VPS36 VWF WASHC5 WDFY2 WNT1 WWOX WWP1 XAF1 XBP1 XRCC1 XRCC4 ZEB1 ZMYND8 ZNF143 ZNF215 ZNF783 ZPR1

Column: 11033_2022_7257_MOESM1_ESM.xlsx-Familial_Prostate_Cancer-Unnamed_7
Genes (13): AKR1C3 BRCA1 CHEK2 CYP19A1 CYP1A1 ELAC2 FDFT1 KLK3 MLH1 MSR1 NBN RNASEL VDR

Column: 11033_2022_7257_MOESM1_ESM.xlsx-Castration-resistant_prostate_c-Unnamed_7
Genes (68): ACSL3 ADAMTS1 AKR1C1 AKR1C2 AKR1C3 ARRB2 ATM BIRC5 BRCA1 CPB2 CPNE1 CREB3 CRP CYP19A1 DIAPH3 DNMT1 EDNRA EGFR ESR1 ESR2 FGFR1 FOLH1 FSCN1 GLI1 HDAC1 HEPACAM HGFAC HSD17B2 HSPB1 HTRA2 IGF1R INSR KDR KIF2C KLK3 KMT2D LGALS3 MAEA MST1 MUC1 NCOA1 NKX3-1 NR2C2 NR5A2 PAX2 PCDH10 PLK1 PRL PRSS8 PTK2 RAC1 RB1 SEMA3C SEPTIN9 SLCO1B3 SPINT1 SPOCK1 SPP1 SRD5A1 ST3GAL2 TACC2 TET2 TGFBR2 TNK2 TP53 TRIM24 TRPM8 ZWINT

Column: 11033_2022_7257_MOESM1_ESM.xlsx-Metastatic_castration-resistant-Unnamed_7
Genes (19): AKR1C3 ATM BRCA1 CADM1 CD44 CDK12 CRP CTSF CTSK EGFR FANCA FOLH1 KLK3 NCOR1 NCOR2 PTPRC TP53 TRPM8 XRCC1
